Paper: PMC4742356
Source: Rummagene, which extracts columns of genes from supplementary tables. Genes are given as human symbols even where the study used another organism, and not in the table's order.

Column: v1.xml-Table_1-CAR_Target_Antigen
Genes (13): SDC1 CD33 CD70 KLRK1 TNFRSF17 FCER2 CD19 CD38 TNFRSF8 CD22 PROM1 ROR1 IL3RA
